Source: Rummagene, which extracts columns of genes from supplementary tables. Genes are given as human symbols even where the study used another organism, and not in the table's order.

Genes (335): ANKRD13D, B9D2, VPS33A, INCENP, SYCE1, SEPTIN6, UBE2Z, LDOC1, IRF2BPL, MEIS2, CPEB1, ZBTB7A, LIG4, PLPPR1, PGAP3, BEX1, SNAP29, PPP1CA, KLHL34, LIN7B, ZNF878, RILP, PIGS, HS6ST2, RET, PDE4A, MAP3K14, TIMM22, THOC5, IDS, NOP9, BMAL1, ZNF57, DLEU7, GPR107, C11orf71, ARMCX2, NUDT15, NDN, ATP1A3, SIN3B, BTBD6, ZFYVE1, CRB3, SUMO3, MTFMT, GALR1, CCT8, PARP2, VSTM5, PRNP, SLC6A4, TTC7B, WNT10B, TERF2, NPAS1, ZCCHC3, MLLT1, ANXA11, EIF2AK4, ATF7IP2, SSTR2, COPS2, CLEC16A, TMEM117, GAS6, RANGRF, RNF34, PDGFD, PRMT1, ITFG1, RTN2, TRPC6, ADAM12, SRPRA, BOLA2, UBE2O, GRK5, ATP6V0D1, CPNE7, ENOX1, MLST8, TUBB4A, PRDM12, PDXP, INVS, SPTAN1, TUBGCP5, ASB12, MED16, ENTREP2, TOX3, FSIP1, CCDC87, PEAK1, GABRB3, INTS6, PITPNM3, CCSER2, KCNJ4, JHY, JPH3, PIK3R2, TDP1, FAM156A, PDZD4, APMAP, ABHD8, GOT2, SLC25A45, PGAP6, SUSD1, ANKS1B, ACP2, SLC35D4, HRH3, AFF2, TPCN2, SPTBN2, CAPRIN1, JOSD1, LENG9, PCBP3, AKAP8, AASDHPPT, ANKEF1, YPEL1, RALYL, WARS1, PARP6, GSS, KICS2, CABYR, KCNJ11, HLF, GLCE, AHSA1, EPB41L1, AFG3L2, CITED1, PLBD2, MGAT3, CAMSAP1, COCH, ZNF772, AMER1, SPC24, METTL22, DHPS, UBR7, RAD51AP1, TBC1D8B, CDK16, ESYT1, ISM1, MOSPD1, TUBG1, AP2B1, MYZAP, PUS7L, DLG4, CSTF2, RDH12, HUNK, FOSB, NAPB, APLP2, SFTPA2, USP9Y, DGCR2, HTR7, SLC2A11, SEC23A, INSYN2A, LCTL, TNFRSF11A, AGTPBP1, MAP3K9, DDRGK1, STK32C, TRIM72, GLB1L3, SPIRE2, TUBB4B, PGK1, PTGIS, CACNA1H, ZNF814, DDX25, NLK, IQSEC2, CSNK1G1, CCDC91, CERS3, CARMIL3, B4GAT1, KCNT1, GDPGP1, TOLLIP, MOCS3, TEX29, GRIA3, GPRASP3, PHF24, EFNB3, METTL15, DNAJC5, DNMT3B, DDX21, XKR7, PELI3, OPA3, CBX6, RITA1, MPP2, RERG, CBX8, TESK1, GRB2, TIMM8A, GPR179, SLC23A2, MBTPS1, VAPB, GPR83, DMXL2, MAPK1, ATF5, YWHAB, MADD, ICAM5, KATNB1, PHOSPHO1, ZNF213, AFG2B, PSMD3, CES5A, TASP1, MAP3K10, MYO5A, WASHC5, HSP90B1, SHISAL1, CKAP2, PITPNM2, STN1, PIANP, WASF3, CELF5, TLL2, KCNMB4, CNTNAP3, C2CD5, NOL4, TIPE1, FAAP24, PPM1E, RASGRP2, SLC38A6, LIAT1, RTL10, AP2A2, CDR2, MIS18A, TMEM255A, NLE1, RPS6KA6, DSN1, CFAP410, ARMH4, BMS1, SPNS2, SCO1, RHBDL3, CCKBR, EIF5AL1, SAMD14, AP5S1, ALOX15, XRRA1, HEATR3, TCF25, RAD51, KLHL42, ZNF597, PPP1R3E, EEF1A2, DHRS13, USP22, TMEM229B, DIRAS1, RABL6, FMNL1, STK24, CRY2, FAM219B, FXYD2, DPY19L2, IKBKG, F7, TINCR, CDK17, SPTY2D1, TCP11L1, PDK2, SGSM1, ZMYND19, CDKN1B, MAP6, FBXO34, ADCYAP1, RAC3, TSHZ3, ANKRD29, ZNF48, RIC8A, ADNP, DGKE, PTHLH, DGKH, PVALEF, FAM120A, VRK1, SLC5A3, ACY3, CD276, MAST1, CMIP, FRAT2, COL5A1, CAMKK2, ASMT, GNG13, FAM171A1, WIZ
Column: elife-70779-fig8-data2.xlsx-Raw_enrichment_results-Unnamed_378
Caption: of the adjusted p-value of each term. See also Figure 8—source data 1 and **Figure 8—source data 2**  Enrichment results of the genes in the consensus module (colored ‘turquoise’)

Genes (338): DGAT2, TMTC1, ABCC8, DDN, PWWP2B, ELAVL1, TMEM250, CDHR1, PANX1, COG1, DAPK1, CBX7, SLX9, XPOT, ARMH4, SLC27A2, FGD1, CA13, LYSMD2, BEAN1, SNCG, CELF1, INIP, MMP24OS, KCNA4, APBB1, CDKN2D, DOP1B, RAB3A, SCYL1, ANXA11, CSNK2A1, HDAC5, MYO16, CPT1C, MYH10, BUB1B, WIZ, TRPM2, AJM1, RTL6, ARMCX1, TRHDE, DGKE, RMI2, EEF1A2, RMC1, ZNF174, ANKRD24, ZNF519, NNAT, AP3B2, ADRA1D, ADAMTS8, NALCN, EXOSC1, ZNF169, TSPYL2, ALKBH1, R3HDM4, DACT1, HSP90AA1, FZR1, TCERG1L, AKAP1, ATP7B, SEZ6, FANCA, GABRA5, PABIR2, KCNG1, NAPA, NEU3, PLBD2, CLTCL1, ATP9A, CHD3, TCEAL1, AARS1, DNAJB5, MBTPS2, TCF25, NXPH3, MIEF1, TUBG2, BEX5, USP12, ERICH6B, GNAS, ACOT4, NSMCE3, NECAB2, OPA3, CCR10, ANKRD27, KIF23, XIAP, MUC6, KIF3B, EVPL, FSCN2, AAGAB, FTCD, TOMM34, CRK, APAF1, PGK1, NUTM2B, USB1, TRIB1, NELL2, JOSD1, GNAO1, RPGRIP1L, INTS5, SCN4B, TBC1D8B, EXOSC2, GALK2, SLITRK4, CACNA1H, DDX55, ARPP19, ZER1, SNRPN, THOP1, ARSL, CARMIL2, RPS6KA6, SYNDIG1, PIP4P1, SLC22A17, TTC39C, CADM1, TMEFF1, RAB3D, ACTN1, ASPHD2, PYDC1, PDCD7, CDH7, IFT38, KCNG2, KIF11, SLK, ZNF74, DBNDD1, GPR68, ASB7, AKAIN1, PANK2, KCNA1, TASP1, BCAT1, MC1R, C1GALT1C1, TUBB4A, RCCD1, GCAT, MAP3K14, ZC4H2, SLC25A23, RAD23A, DLGAP4, SLC9A6, PSMC1, UBE2L3, NCS1, LRRC37B, SPRING1, ADPRM, STMN3, MAP1LC3A, VMA12, RPP25, INSYN2A, OLFM1, OCEL1, ADAD2, RASL10B, CHAMP1, PPP1R9B, PJA1, TMEM117, USP31, PTPRO, MADD, DUT, NYNRIN, NPIPB12, PPFIA3, DCUN1D2, FBXW9, PGAP4, CCDC62, BRCC3, PIGQ, SMG8, TPSB2, MAGEL2, B4GALT5, SIRT3, ALDH1A2, GUCY1A2, PDCD2L, ARIH1, RASGEF1A, CBFA2T3, SUGT1, UNC79, BRI3BP, C17orf107, TEKT5, PHKB, CDC50B, RNF34, ZNF689, KICS2, NIPSNAP1, RET, STRN3, SYT12, SLC39A6, MINDY3, TTC9B, NDUFAF5, ZNF549, KCNC3, GALNT16, CAPRIN2, CIPC, KBTBD3, FNDC3A, EPOP, CBX4, MAP4K2, PTPN5, ANO4, CAMSAP1, CHGB, ADPRHL1, ENTPD6, TAF4B, PGBDF, HDX, KCNJ12, GCHFR, BCL11B, TOX3, BIRC2, PPP1CA, ATP1A3, SPTBN2, RNASEH2B, VPS53, GP6, DNAJC5, TMEM35A, IDH3A, KDM2B, ZNF512B, PTCHD1, PTMS, CA9, SPRED1, PDHX, ANO1, TMEM186, CRIP2, SNAP25, PIF1, NSMF, ISLR2, INPP5F, FBXO33, UPF3B, RNF41, JMJD6, DPP3, GLB1L2, RIOX1, CD99L2, USP11, DEDD2, PHOSPHO1, URB1, YBX2, DHPS, AP1M1, WIPF2, RPUSD4, TRIM37, TIAM1, BRSK2, DDA1, FAM234B, ZNF77, CCDC91, PPM1F, HSD11B1L, CHAF1B, BTBD10, DMWD, DUS1L, TM9SF3, UPB1, IDS, GPR176, FRMPD3, ZGLP1, PSMD11, CACNA1B, TRMT6, TINCR, GAL, KIAA0753, HSPA8, KIFBP, CRHR1, L1CAM, PGP, ZSCAN18, MAPK8IP1, RPA1, DCAF11, CSTF3, RIC8A, MYBBP1A, NPTXR, QPCTL, PIWIL4, FOXRED1, FLOT2, GLT8D2, AGAP2, NLRC3, SLC29A2, AKAP11
Column: elife-70779-fig8-data2.xlsx-Raw_enrichment_results-Unnamed_379
Caption: of the adjusted p-value of each term. See also Figure 8—source data 1 and **Figure 8—source data 2**  Enrichment results of the genes in the consensus module (colored ‘turquoise’)

Genes (336): SLX4, ZNF416, IDS, KRT222, TUBB8, HOMER2, TMEM132C, SLC38A8, GDI1, FNDC3A, DNAJA4, ZNF711, HDX, NSF, STXBP6, NR2E3, TLE6, AR, CDK20, MFSD11, TRMT6, BLTP3B, INPP5A, GPR83, MFSD12, DOLK, OPCML, ZNF367, TTC5, TXNRD1, MAGED2, HAP1, ZNF526, RAB37, TMEM250, MAPK1, ISM1, PRC1, BAHD1, SEC16A, ZFP37, VCP, CAPRIN2, GTPBP3, GRK3, GARIN5A, CMTM1, TM2D3, PARPBP, AP2A1, ZNF544, SHD, HUNK, SIRT3, SIM2, RHOF, MAP2K4, DCUN1D2, CYP1A1, TIRAP, GABRG3, CDIPT, TBC1D16, KCNC1, ZNF239, SLIT1, KDM2B, MIEF1, GSTO2, PYGB, ZNF219, FJX1, CD99L2, WNT11, RASL11A, TRIP11, SPIRE2, BMP2, SCN2B, GGNBP2, ZNF554, SCAMP5, SPOP, PLPPR2, DCAF12L2, ZDHHC13, DOK6, CLEC16A, CCSER2, RSPH14, ZNF574, KBTBD4, ARL14EP, ZDHHC24, TMEM143, DAAM1, ADNP, FDX2, HMCN2, GGT7, USP10, TNPO2, LRFN5, CNMD, FSIP1, SSBP4, ARHGDIA, NUDT21, SPRING1, PMM2, KCNA5, GEMIN4, SRPRA, LONP1, IER2, TIMM8A, EPB41L3, MOCOS, PLPPR1, SLC35E1, CAMTA2, TBC1D10C, GRIA3, GRK2, RASGEF1A, AMIGO2, TACC2, MMP24, KRTAP5-8, FIBCD1, LOC122526780, LBHD1, HPS4, ANKRD29, CABYR, COPS2, SOHLH1, DNAL4, KISS1R, ZMYM3, MYZAP, DUSP8, IRS2, TM7SF3, TSLIG3B, RNFT2, EPS15L1, DGKZ, AASDHPPT, FXYD2, HK1, CHRNA7, RPA1, GAS7, SLC17A7, TMTC1, PARD6A, PTER, ACOT4, PLEKHD1, GABPB1, SLX9, CELF1, SNRPN, WWP1, AKAP1, ESCO1, TSPOAP1, RBFA, RORA, XYLT2, YPEL2, ELMOD1, CARM1, PIN1, PELI3, CPNE7, GIT1, GPATCH1, ENTPD6, SNURF, ABCB9, ANKRD52, UBE2I, TMOD2, TCP10L, TRAF3, LASP1, TSC22D3, ST3GAL2, NUTM2E, B3GAT1, TOP6BL, SPATC1L, NLGN4X, TESMIN, EDN3, SLC23A2, HIPK4, SEPTIN5, ZNF512B, LONP2, SARM1, JKAMP, RNF113A, CRB3, MAPT, SESN3, CCDC92, GAS6, TUBB3, SMIM10L2A, MMP15, ASB2, GSG1, ZNG1F, KCNC2, BBS4, NOS2, CYRIB, AP1G2, CNTNAP1, TPBGL, ALG11, TUBA1B, ST13, KPNA3, NEURL4, EIF2AK4, DTWD1, PLEKHA5, TOLLIP, APOOL, EARS2, ACOT9, PJA1, MYPOP, GALNT16, XPOT, NELL2, SAMD10, KCTD1, FGF14, GNS, SIRAL2, EBF3, EXOC6, PSMD13, PDCD7, PPP1R12C, NYNRIN, BEX5, PPP2R5B, NF2, RNF20, PANK1, RUSF1, RSL1D1, MMS19, BCR, MAP2K5, PPP2R2D, CDHR1, DMWD, AP4S1, VSTM2L, LDOC1, CYP24A1, KCNS1, NXPH3, LIPC, HROB, RNPS1, DNMT3B, CFAP119, DNAJC5, FTO, FASN, RTN4RL1, TMSB15A, CSTF2, ZNF410, HPX, ALOX15, CLMP, IGHMBP2, ABHD8, PRNP, ADARB1, BAIAP3, KLHL22, ENOX1, DENND5B, RHOT1, DOC2B, SRXN1, CCR10, ZDHHC22, CHAF1B, HSD11B1L, NDUFAF5, KCNAB3, GALR3, TSHZ2, GBA2, MTHFD1, MARCHF9, PNPLA7, CBX6, FXYD7, RHOV, GRIA4, NRXN3, TNFSF9, COPB1, RTBDN, KIAA1549L, DSN1, FBXW5, CYP46A1, ZNF41, INTS6, CDK5R1, NIPA2, RPGRIP1L, GPR162, SEZ6, GALR2, CILP, NSDHL, CALM1, FLRT3, ACSL4, CCL3, RAB40C, C11orf68
Column: elife-70779-fig8-data2.xlsx-Raw_enrichment_results-Unnamed_380
Caption: of the adjusted p-value of each term. See also Figure 8—source data 1 and **Figure 8—source data 2**  Enrichment results of the genes in the consensus module (colored ‘turquoise’)

Genes (329): RNF157, SPIN1, MPPED2, RTN1, ZMYND19, LRRC37A, KLLN, PDK3, GRIN2B, MEGF8, IQSEC3, C1GALT1C1, PCBP3, NSDHL, CSNK1D, SPAG4, NT5DC3, PNMA1, TMEM106C, CACNA1G, GNAZ, GRIN3A, DPYSL4, HCCS, KLHL33, TRIM3, PI4KA, UBL4A, PTPA, MTRFR, MIS18A, CA12, NOVA1, CACNB1, PIP5K1C, GVQW3, UNC119, AMN, PNCK, CAPS2, UBQLN2, RHBDL3, IGHMBP2, N4BP1, EIF2S3, RTL9, MPZL3, EDC4, TACR2, CKAP2, DEF8, GPRASP1, CPLX3, PSMD13, NELL1, FBXO3, DPH1, SPTBN4, CBX7, MDGA2, NOTUM, ZFP3, SYT5, PHF20, RMC1, LRRC4C, MAPRE2, HABP4, EID3, POLR2E, ATP7B, GPR176, SPATA2L, ANKEF1, ADSL, BUB1B, WIF1, EIF1AD, CLCN7, ZSWIM4, GNS, SERP2, TTI1, HRK, DLG3, MAPK6, SENP8, SEL1L, ACLY, ELL, SGSH, ZNF57, GSPT1, OTUB2, TTC7B, VPS26B, TRO, TEX30, TK1, CNTNAP1, DISP2, ARHGEF7, SHANK1, ABCA3, FHOD3, ST8SIA2, GRAMD1B, ATP9A, PCDH8, CTSF, ZNF239, CD27, XIAP, SEZ6L, DYRK1A, CA7, SHFL, CRABP1, CCSER2, FAM161B, NLK, FSD1, PRDM10, BFSP1, ST8SIA1, TMEM266, KRABD5, TUBGCP5, PLPP7, CABYR, MED31, TMEM132E, CBX6, CALCA, CES5A, PLEKHA1, WASHC2C, PGAP4, CDCA5, JKAMP, SLC38A1, TLE5, OR13A1, PPM1F, SLC39A9, ZMYND11, GSE1, PTGES3L, ADNP2, LGMN, GABRB3, ELK1, ANKRD2, TRMT6, TIMM8A, TMEM38A, TMEM8B, SYNGR4, SEZ6L2, PITPNM1, MAN1B1, GGNBP2, BLCAP, TRMT2B, BSCL2, ALOX12B, MAP2K1, GINS1, CFAP20, TUBB4A, PIWIL4, ZNF526, BMAL2, ASS1, ZBTB25, PIGT, NOVA2, SORCS3, KCTD2, UNC13B, ACTR6, TCEA2, CHAMP1, DMXL2, MRPL10, OGFOD1, KIF20B, HSDL1, DHX40, GIT1, UBFD1, DDA1, C11orf87, TAF4B, AMN1, RORA, MACROD2, MLLT1, ARHGAP44, SIM2, GTSE1, LIAT1, KLHL35, SUPT16H, TMEM63C, BSPRY, MN1, GLOD4, IFNAR1, SERGEF, PRMT1, CBLN4, ZNF711, PCNT, ZSCAN22, TNK1, CAMSAP3, SLC35E1, TCERG1L, CDS2, CHP1, TRAP1, SLITRK4, DLEU7, ANKRD13D, DIPK1B, FXYD6, RAB9B, CHRM4, NONO, ZIK1, TMEM200C, MSANTD4, APBA2, AFF2, DENND5B, ARMCX5, ARVCF, SYT12, GNAS, TCF25, CS, TMX4, BRSK2, SS18L1, LIPC, SPATS2, LRP3, TMUB2, PYGB, GUCY1A2, UNKL, DPP3, MAP1S, ASAP1, SCRT2, EIF3L, OSGIN2, FAM180B, FTO, PDE4A, GAS6, YIPF2, GLA, OCRL, CD99L2, PGAP6, GLT1D1, EML1, CYP27B1, ZMYM3, STRN3, HACD3, FBXW8, ADARB1, FAM117A, INSM2, HCN4, CTSD, RHBDL1, PKP3, SAMD10, PHLPP2, RMI2, RASGRP1, GNB3, FBXL19, DHRS11, ATF5, PAFAH1B1, ELAVL3, RTTN, DIAPH2, ZC3H7B, GALK2, KBTBD4, ATP6V0A1, SEC16A, RTBDN, MMD, ADGRA1, BCL7A, MAST1, CORO6, GLTPD2, FRAT1, UPK1A, SLC12A6, CCDC177, CNTN5, KCNT1, RNF121, RPUSD2, HAPSTR1, C1QL3, JPH4, CDADC1, CYP26A1, BTBD1, PPM1E, CCDC157, FOXRED1, LNX2, ANXA11, ANO1, ADORA2A, RHOF, SCO1, NECAB3
Column: elife-70779-fig8-data2.xlsx-Raw_enrichment_results-Unnamed_381
Caption: of the adjusted p-value of each term. See also Figure 8—source data 1 and **Figure 8—source data 2**  Enrichment results of the genes in the consensus module (colored ‘turquoise’)

Genes (336): COASY, FBXL16, PRDM15, ALG11, SLC32A1, CBARP, FAM180B, BICD1, FRAT2, ZNF77, PKP3, FBXW8, BRMS1L, PNMA8A, CA4, CBLN1, PCDH20, PARP6, ESRP2, AKAP5, GRIN2D, HACD1, SHC3, SCN3B, TMEM35A, CSNK1G1, SUGT1, SLC26A11, BAHD1, SLC16A8, DEGS2, PPP4R4, NGB, ZNF630, WIF1, ITGA3, TESC, ARL4D, KBTBD3, OPRL1, DTWD1, CDHR1, MSL3, F7, UNC13A, MOAP1, G6PD, TANGO2, EDN3, RAB11FIP3, ZNF618, GPRASP2, ARMC7, LYSMD2, DHRS11, CAPRIN1, FAM241B, XIAP, ARHGAP20, RCN1, RNF20, ADPRM, ARHGAP36, URB1, MEAK7, CHRNA5, DSN1, BECN1, MPZL3, PDK3, SGSM2, PRDM12, NOPCHAP1, WASHC2C, ZNG1E, MC1R, ATP23, KIRREL2, ZNF521, AKAP1, L1CAM, FLRT2, ZNF410, GEMIN4, ELAC2, FAHD1, ZNF324B, INSL3, RBP4, CLEC4G, KAT7, C17orf100, RSPO4, PPP1CA, ZWILCH, ZMYM3, OSBPL8, DHRS13, GNA11, FARSA, DYRK1A, API5, CBX8, MRM1, NLGN2, C2CD5, VAMP1, RUSC2, ZCCHC18, DGAT2, TMOD1, MAGEH1, SLC6A4, CSNK2A2, TM6SF1, ITPKA, CHP2, SESN3, PANK1, MOB2, CD276, FAM24B, MAP1LC3A, ASPHD2, TIMM29, SEC14L6, CLCN7, HSP90B1, PTPRM, TAB3, EFR3A, ADCY9, ACY3, DIP2C, CBX7, CCDC177, CBLN2, TTC9C, SUCLA2, ALG12, RAC3, RAB9B, H4C16, ARFIP2, AGAP4, SLC8A3, GNPTAB, XKR7, CCNF, HSFX1, LRRC56, GPR176, RAD51, LCN15, GLCE, DBNDD1, NANP, CALR, PHLDA2, ZXDB, SLC9A5, TRIM37, HRH3, KIRREL3, ZNF267, MXRA7, ULK3, SLC25A17, FLT3, PALM3, THYN1, KLHL42, TRMT61A, MORN4, C15orf61, STX1B, INSC, TRPC6, CST6, IDS, MRM3, CAMSAP1, BCL2L10, DHRS2, ANO5, SHISA9, CHM, KPNA3, LPCAT4, SP6, GNAZ, NNAT, SLC5A3, MPND, CLTC, B3GNT4, TASP1, SARM1, POLR3F, CAPN5, LIG4, CIC, PITPNM3, HTR7, CNFN, RAP1GAP2, KNDC1, DIPK1B, DNAAF2, WFDC2, RIMBP2, PSPN, COL6A1, CALM3, ATG13, OR13J1, GRIN2A, TCF25, GPI, SIX4, CACNA1B, KCTD13, ENTREP2, TPM1, SPTBN2, ZNF830, AMN1, TPCN2, RAB2B, CHAMP1, PLCB1, PITPNB, C17orf75, RAB40B, KCNH3, PCSK2, FAM174B, CES5A, TEF, TMX4, EPB41L1, VPS51, COQ6, KLLN, AP2A1, AACS, RUNDC3A, YPEL2, SLC39A6, WNT5B, ARMCX1, FBXO31, DCAF12L2, SETBP1, RAE1, CCDC62, RUNDC1, DCX, KCNC3, C1QTNF4, CDKN2D, LRRC37A2, RNASEH2B, STK32C, PNCK, USP5, PCDH19, KRTAP5-7, SYNGR1, ATCAY, SMC2, TXNDC11, SBNO1, IGFL4, GABRA5, TRPC5, DISP2, KLK10, NF1, APLP2, MYRFL, FLRT3, SNRPN, LOC102724200, POMT1, NSDHL, CAMTA2, GLS2, SRP54, ZNF530, TMEM25, LDHC, TNFSF9, PDE2A, PARP2, COX11, ZNF653, AMFR, HCN2, PIP4P1, SLC38A6, PEAK1, RAPGEFL1, CALB1, RTL5, ZNF821, GPR68, AMIGO2, IL17RA, LTBP4, SERPIND1, SORCS1, GRK2, BCR, GPRASP1, NONO, GRIN1, SGSM1, CYP24A1, PPP2R2D, TMEM59L, PPP6R1, ELMOD1, COCH, EIF2AK4, ASB6, NUP93, ALOXE3, BABAM1, TCEA2, KCTD1, ZDHHC24, COL2A1, MED26, ANKEF1, CABYR
Column: elife-70779-fig8-data2.xlsx-Raw_enrichment_results-Unnamed_382
Caption: of the adjusted p-value of each term. See also Figure 8—source data 1 and **Figure 8—source data 2**  Enrichment results of the genes in the consensus module (colored ‘turquoise’)

Genes (336): KNSTRN, JMJD6, XRCC1, MAPK3, KCNMB4, MRTFB, ASB8, DOC2B, MEIOB, RRP12, BEX5, TUBB8, ARMCX3, ZNF324, CHRNA7, GPRIN2, MED31, VPS33A, TASP1, UBL3, LRRC56, RABL6, DUSP8, KIF23, RACGAP1, H2AJ, GALC, NONO, YARS2, ARL2BP, SIM2, PI4K2A, LIN52, TMEM74B, MN1, FAM219B, SLC35E4, KIF20B, ST13, PTRH2, CCIN, MAP1S, NCBP1, DUSP14, MCOLN1, FTSJ1, TMOD2, EFNA2, GCHFR, CDC50B, HSD17B12, GPRASP3, BUB1B, B4GALT6, CKS2, BAG5, ACAD8, TAF4B, FANCF, KLHDC2, ZNF668, ANKEF1, TMEM38A, PIGQ, DCAF11, TUBB3, DRICH1, WARS1, DACT3, ARK2N, AAGAB, IGSF22, CBX4, SLC38A6, DNASE1L1, SYNGR1, FBXL14, CCDC88C, CSNK1G1, LRIT2, BCR, NT5DC3, MLX, PDCD2L, TIMM10B, SLC35G1, XBP1, MAP2K5, GABRG3, LSM14B, CARS1, CELF6, NMRK2, KRTAP5-8, CNTN5, ABCB9, GSPT1, KIF12, HLF, CORO7, PNCK, STRN3, TESK1, KCNJ1, ZNF134, TP53TG3D, GNG13, C20orf203, YEATS4, TOX4, SLC25A41, ATP6V0D1, GRK3, SLC27A2, COX10, PSTK, PRPS2, USP20, NIPSNAP3B, KIF11, NUMBL, KLHL26, SNAP29, TTC36, GABRB3, CAPN1, SUPT16H, PWWP2B, TCP11L1, CHRNA3, DACH1, TESC, GAL3ST3, FBXO21, POLRMT, TOP6BL, PDHX, INSYN1, TLK2, SYNJ1, CELF5, MAPK8IP3, BRSK1, DNMT3B, VSTM2L, RGS6, GNB5, ADGRL1, PLA2G15, DUSP3, MEI1, LRRC37B, TSC22D3, MED6, RAB12, GRIN3A, ARHGEF17, CCDC183, CRB3, IFFO1, SRC, TFF3, AMER1, RAB22A, CARM1, GPRASP2, ANKRD13D, TBCD, ARCN1, PPP1R16B, CD99L2, MPP3, DDX55, JPH3, ZNF69, DDX10, PGRMC1, GINS3, FTCD, INTS6, P2RX5, NPTX1, ACOT8, ZKSCAN2, LARP4B, ZCCHC18, RETREG3, PRR36, MC1R, PITPNM3, ABHD8, IER2, MMP17, TEDC2, SYT15, FAM171A2, KCNQ3, KCTD1, C12orf75, SMARCA4, FASN, PTGES3L, PNPO, RAPGEF1, C11orf58, EXOSC2, ZNF658, ASPDH, STAM, XPNPEP1, PTGES3, NECAB1, NDUFAF5, TUNAR, PSMD7, AASDHPPT, KCNJ4, DCUN1D2, TMEM132B, LIG3, DLEU7, XK, PIF1, IGLON5, MRM1, FKRP, ARHGAP44, PIP4P1, ARHGAP36, L1CAM, ZNF592, SEMA6B, DBNDD1, EPX, DISP2, GLOD4, TUBGCP2, RNF208, PANX2, ARHGEF7, CITED1, CTSF, TMEM121B, JPT1, GLT8D2, RBM11, CYTH2, PAK1, GPRASP1, LTK, NUDT15, KLHL33, USP10, WIPF2, DLGAP4, SEC23A, DPYSL4, LOC102724594, PPM1H, RTN4R, GPHN, KLHL1, TMEM250, YBX2, BICD1, AMFR, PDK2, METTL2A, GID8, TBC1D10C, TMED8, COL2A1, DOK5, ADAMTS8, TMEM35A, AGAP4, SYNE4, GDPD1, NRGN, SEZ6, CA12, HPRT1, LRRC55, PRRG3, RAD51, POLR3F, USP51, TMEM223, TLE6, MNT, GJD2, BRMS1L, RBBP9, IFIT1, GAL, CKAP2, NUDT21, SLC2A14, CALR, PRDM15, TIMM22, TRPC5, RTL5, ANO1, CSTPP1, PLCB4, GGT7, WNT11, XKR7, PSMD11, HES7, LRRC28, KCNC3, SLC35G6, KRAS, LMNTD2, C1QTNF4, PTHLH, HEATR3, DKC1, ARL17A, PIK3R2, FHOD3, UBXN6, NETO1, SIK2, ATF7IP2, SYT1, PNMA8B, UBR7, BIRC2, COL13A1, LINGO1, MGAT3, MEGF8, DCAF12L2
Column: elife-70779-fig8-data2.xlsx-Raw_enrichment_results-Unnamed_383
Caption: of the adjusted p-value of each term. See also Figure 8—source data 1 and **Figure 8—source data 2**  Enrichment results of the genes in the consensus module (colored ‘turquoise’)

Genes (331): RTL5, NPAS1, PEX26, DNMT3B, CALY, RAD51D, EIF2S1, MTHFD1, INSM1, TMEM132C, BAHD1, POLR2A, RAB3A, FJX1, DDX6, CCSER2, GARIN5A, SLC32A1, SPATA7, ENTREP2, NECAB3, VSTM2L, DOC2B, NANS, MEIOC, ASIC1, OGFOD1, GCHFR, GIT1, GDI1, CAMKK1, CHP1, PTPN20, AIFM2, HLCS, CA9, CD82, BCL2L10, YPEL2, COL27A1, SPIN3, NUDT21, STK32C, PAK3, ZCCHC3, MYO5A, TBC1D8B, PFKM, CHST15, PTGR3, ZNF48, FGF22, TUBB3, MED21, VAPB, NSF, FLRT3, CCDC62, GLRA2, TLE5, ZNG1C, TRIP11, LMTK3, WDR74, RNASEH2B, TBC1D16, OCRL, CYB561, KRTAP5-1, NTHL1, UBE2Z, ISLR2, GGA3, MPP1, AQP11, VAMP2, TCEAL1, RABL6, EBP, MAP2K5, PITPNM2, FIBCD1, PPP1R9B, KANSL2, SYNDIG1L, SLC37A1, GABRA5, IDH3A, SAMD15, SLC25A23, ALPK3, PIP4P2, PKP2, GNE, ULK1, TIGD3, ABR, RAE1, TUBA8, LIAT1, KRTAP5-9, REM2, C11orf87, PABIR2, CDIP1, MTMR4, SLC25A17, MPP2, KCTD1, TTC9, UNC119, CEP126, WBP11, GABRQ, DNM1L, NRIP1, HTR2C, GAS6, ZNF649, SMC2, NSDHL, SETX, RBBP9, TRIM72, ATP7B, BLCAP, CHIC1, RAB3D, SYT15, NEFH, LRRC49, UNC79, EID3, SS18L1, SAMD14, GOT2, SMNDC1, LEO1, TBC1D24, RASGRF1, RHOT1, DHPS, YIPF2, GRIA4, LYSMD4, ELAC2, PPP1CA, CA4, SEZ6L, SLC7A6, SUGT1, BEX5, WIZ, CAMSAP3, TIPE1, SREBF2, P2RX5, LMNTD2, AP4S1, KCNN1, FXYD7, LRTM2, PTPN5, SLC2A3, KLHDC4, EXOC6, SYT12, GSG1L, DDA1, CTCF, RANGAP1, HTR7, KIAA0753, TAL2, TLL2, CYSRT1, RALBP1, RPP25, CALM3, NKRF, KNSTRN, KCNMB4, MFSD11, TMTC1, KSR2, PANK1, SHANK3, SYNGR3, CHRNA4, STK26, NDUFAF5, TSLIG3B, ARIH1, GPR107, P2RX6, SEC23A, CCDC87, EEF2, SIN3B, ARK2N, GLT8D2, TIMM8A, RASSF7, MMD, SNPH, MZT1, PITPNM1, CABIN1, TMSB15A, DPY19L2, CACNB2, TSPAN7, LRRC4B, CRTC1, HERC1, SCG5, RAD23A, RPAP1, ALKBH6, OSBP2, QTGAL, ARK2C, GABPB1, MPP3, INPP5A, WDR25, MTFMT, ZNF215, BECN1, TVP23A, PARN, MRM3, ZC4H2, CCDC92, GSS, FAM168A, DNAJA3, LIN7A, PPP1R13B, GLG1, ACP2, RUNDC1, NUAK1, RPTOR, PHLDB3, FNDC3A, C17orf100, DNASE1L1, EXOSC1, IRGQ, OPCML, SHISA9, STIM1, CACNA1H, CACNA1A, IPO4, GUCY1A2, APBA2, JOSD1, NCR3LG1, TLK2, FBXO21, RAB40C, UBE2L5, ZMYND11, TMEM25, TEX29, VCPKMT, PACS1, CDK5R1, MIEF1, USP25, ZNF154, BEX1, RLIM, KLF5, GVQW3, CSNK1D, STRN4, TUBB4A, UBE2S, SLC24A3, CX3CL1, GPRIN2, SKOR1, DIRAS2, TOP1, C14orf132, PKNOX2, TG, SNAPC2, TOX3, IFNAR1, EPOP, SNAP25, KREMEN1, SEC16A, SVIP, CDC6, DCAF4, ZNF219, SCARF2, ACACA, CDH2, CSTF3, EGLN2, KRTAP5-7, NEURL4, PRIM1, FDXACB1, FZR1, ZNF286A, KIAA0513, ZSWIM3, AVPI1, WDR37, RTN4RL2, TESMIN, YARS2, LAMP5, PTPRR, FBXO33, APC2, ITFG1, AJM1, GAREM1, TUBG1, GLB1L3, PIANP, PIP4P1, C17orf75
Column: elife-70779-fig8-data2.xlsx-Raw_enrichment_results-Unnamed_384
Caption: of the adjusted p-value of each term. See also Figure 8—source data 1 and **Figure 8—source data 2**  Enrichment results of the genes in the consensus module (colored ‘turquoise’)

Genes (333): CDIP1, MAP1LC3A, GSE1, PTGES3L, RAB40B, LRRC20, CNMD, BMAL2, RAB9B, EPS15L1, FRMPD3, NSMCE3, RTF1, KCNN4, ARPP19, MOSPD1, OTUB2, ASGR1, FAABTP, DEAF1, GTPBP3, SGSH, KCNQ2, ASMTL, RIOX1, CYB561, RAB22A, CDH2, VPS39, PLPPR2, ZDHHC13, BIRC2, TADA2A, TBC1D25, MADD, CHAMP1, CARMIL2, FANCM, PIP5K1B, ISM1, TRAPPC6B, ST8SIA5, MRTFB, KIF20B, LIAT1, ENTREP2, CDKL1, GNB5, APP, KCNJ11, HDAC5, CRB3, ATP6V1G1, CTXN1, POLR1E, SNCG, RHOV, FKRP, ADAM11, CLEC4G, SUPT16H, ASPHD2, STT3A, ZNF689, ADORA2A, ATP6V0C, PGK1, USP25, ASPDH, BCO2, ST3GAL1, ALG11, PKP2, NXPH4, KIF11, CHGA, PHKB, ASB7, RASGRP1, YPEL4, PALM, NECAB3, NTRK3, UPK2, DDX6, ZNF219, TMEM191B, VAT1, MGAT5B, HS3ST3B1, TMOD2, CLTCL1, ZNF575, PSMD11, RRM1, NAPB, ASXL3, PKD1, VPS26B, INTS6, PLPP7, SKIDA1, TMLHE, PRDM15, NF2, GCHFR, ADSL, SEC23B, VAPA, CNTN1, FBXO3, PPFIA2, IGHMBP2, SYAP1, NLGN2, LTBP2, CAPN5, ALDOC, TUBG2, TIMM29, GLCE, NNAT, PPP1R16B, CMTM1, TUB, FKBP1A, ALKBH8, GDI1, GEMIN4, GNAO1, PJA1, GRK2, DACT3, RBM20, ZFYVE27, SLC25A42, RASSF7, ACY3, PNMA3, PGRMC1, CITED1, CACNB3, SCAMP5, CDH22, ZBTB7A, SLC25A45, CRK, MMS19, PDCD7, KRT222, PTMS, TTC19, SPTB, PTPRR, PI4KA, FOXJ2, DLK1, ARK2C, RPUSD2, LSM12, AP1B1, TSC1, PWWP2B, PTPRT, RHBDL3, ASIC2, TRIB3, GLB1L2, TNFSF9, CASK, RNF121, EDN3, ZNF382, RHBDL1, PLK5, PPP2R1A, THAP10, GABRG3, ADCYAP1, AHSA1, XYLT2, REX1BD, APMAP, INSM2, RAB6A, UPK1A, POLR3B, GRB2, LMAN1L, TTI1, MFSD12, FBXW5, DNAL4, CIAPIN1, ZNF671, MTRFR, GPRASP1, TIMM22, GBA2, ARG2, KCNG2, KCTD14, TBC1D10C, TM9SF3, RUNX1T1, ARMCX1, RERG, SYT15, NDEL1, TAOK3, ATP2A3, PTPN20, SMARCD1, NOS1, DIPK1B, STK26, OAT, RTN3, NCS1, NUP93, RMI2, SOX1, SYT3, SPOP, BCAS3, ADGRA1, SPRN, MAPK6, CORO2A, MAGEE1, OGFOD1, NOPCHAP1, PPP1R9B, BAHD1, TUBA8, MSANTD4, OCEL1, TUBB4B, DNAJC28, CCDC34, DNAJA4, ASB8, FARSA, UCHL3, LOC122526780, CDT1, FLRT3, BBS4, BAIAP2, KLC2, SEPTIN6, DEF8, DIP2C, RRN3, HPRT1, ABCD2, XPOT, TULP2, CACNA1C, NF1, CCDC106, SPIN2B, MAP3K9, KPNA3, TCEAL1, SLC12A6, IFITM10, SPTBN2, RAD23B, SPTLC1, PUS1, GMPR2, PPM1E, GAREM1, SYT15B, CABLES2, AMN1, CSNK1G1, KRTAP5-8, ZBTB25, YWHAH, NOG, PIP4K2B, KLF5, DCX, ST13, FXR2, TDRD9, TTC8, ZSWIM9, ACE, B9D2, GNA11, TINCR, TNFRSF13C, IER2, TEF, PAK5, SLC5A2, AREL1, LRRC4C, MINAR1, MAST3, DHX40, ARHGAP20, RASL10B, MGRN1, PRDM10, GSKIP, PNCK, SBK1, UBE2I, ABCB9, TMEM191C, NTHL1, CYP26A1, ZSWIM4, G6PD, MMP24OS, WNT3, NIPSNAP3B, PKNOX1, TSPAN18, GPRASP2, DBNDD1, PTPRS, RBM23, USP11, ZNRF1, PFKP, HSPH1, GLT1D1, PRMT7
Column: elife-70779-fig8-data2.xlsx-Raw_enrichment_results-Unnamed_385
Caption: of the adjusted p-value of each term. See also Figure 8—source data 1 and **Figure 8—source data 2**  Enrichment results of the genes in the consensus module (colored ‘turquoise’)

Genes (336): ZNF582, CAPRIN1, DKC1, UBL4A, OBI1, PIK3R2, CENPV, SLC35G6, ACOT4, HROB, B3GAT1, ELAVL1, SEPTIN5, LARGE1, TUBB4A, CLP1, PDE2A, UPK2, LRRC4B, ZNF610, ZSWIM4, P3H3, NKX1-2, ADPRHL1, ASXL3, INSM1, ZMYM3, RDH11, RIC3, CTIF, POLR3F, ARL4D, CLEC4G, GART, LYPD5, ANKRD24, POLR2C, PTPN20, NECAP1, SUDS3, GPR176, ARNT2, CCT8, MTFMT, CKAP2, SHBG, APBA1, TLK2, XRCC1, TMEM143, ATXN7L3B, KLLN, HYLS1, TAL2, EFTUD2, CRTC1, GLCE, GPRASP3, PRKACA, PPME1, VPS18, COMMD3, RHOXF1, GPX2, SEPTIN6, SLC7A8, GAL, TMEM8B, G6PC3, ARPP19, RAB40A, ACYP1, PRR36, DEAF1, TCF20, THOC5, SFRP5, SBNO1, RUNDC1, EXOC6, TRPC5, EEF1A2, MDGA2, TP53RK, CX3CL1, LPIN2, SLC43A2, CDH24, XYLT2, HSP90AA1, RAB9B, PITPNM1, EPS8L2, PTPRT, UPB1, RALGAPA1, ZSCAN1, MYH10, VRK1, GRIK1, ABR, KIF23, DOC2B, ADAMTS13, CBFA2T3, ZNF567, CADM1, NUP93, RNF121, ZFAT, DBNDD1, POMT1, CDK5R1, CYP2E1, MOAP1, GID8, RPRML, PGS1, LPCAT4, GABBR2, DDX24, HSD11B1L, NPAS1, ELMOD1, ATP1A3, CCDC157, SIRPA, LRRC57, ENTPD6, ELK1, HTR7, TDP1, TTC19, FHIP1B, ZNF711, PIP5K1C, PDGFD, BMERB1, NOL4, BBIP1, R3HDM2, MGRN1, GNS, CHRNA7, HMCN2, SRSF6, PCDH8, PABIR2, SCARB1, USP35, NCAM2, GGNBP2, TP53I11, FBXO10, RNASEH2B, HCN4, TPCN2, ABTB3, FAM222B, SRXN1, C16orf95, CLTC, CFAP119, AHNAK2, SENP8, LONP2, KNDC1, MED26, RAB2B, RANGAP1, MYZAP, ARMCX3, GUCY1A2, TTC5, AMFR, FBXO33, DGKE, ABHD8, SYT12, NSMCE3, DUSP14, METTL15, ASMT, TMEM268, UBE2L3, FKBP4, LHB, B3GLCT, CCR10, UBE2G1, GEMIN4, CRK, PPHLN1, WDR13, PRPS1, CLTCL1, GLYR1, CCDC183, CNIH2, CACNA1G, CELF1, CILP, SLC9A7, TBCD, MAPK8, API5, IARS1, LETMD1, APBA2, DESI1, APLP2, SLC2A13, KLHL42, SMG8, DNM1L, SPATA7, STRN4, SPOCK2, NELL1, SCYL1, SIK2, HPRT1, WDR24, SLC9A6, TMEM272, VAPB, KAT7, CPLX3, NAA20, LASP1, SLC37A4, LMO7, GCHFR, ZC3H7A, ANKRD2, TM2D3, C17orf75, HACD3, RBP4, CHODL, SUPT16H, PVALEF, SLC26A11, GALNT9, ZCCHC18, GAREM1, AKAP5, NSMF, NAPG, GLB1L3, HPS4, CASKIN1, RUSF1, PROSER3, NPTXR, SPC24, RGS6, RND1, EVPL, MYO5A, HAPLN4, CA7, TFF3, INPP5A, SMARCA4, ATL1, FAAH2, PITRM1, BAIAP3, GH1, TMEM132D, RAD51, SNAP29, U2AF1, MAP1LC3A, ST8SIA5, PNMA6A, MAPK6, RHOV, CTSD, SLC6A15, MAN1B1, SULT1A2, ANKRD13D, KRT23, RHOT1, KLF16, MMP24, MED31, APMAP, LARP4B, GGT7, NACC1, SLC66A2, TMEM266, SGSM1, KLK5, CELF5, ZFP1, ITPKA, SLC32A1, PTPRO, RFC5, DLG4, ABITRAM, GFOD2, TMEM132E, ESRRB, ATRX, DET1, SLIT1, LSM14B, PABPC1L2B, FAABTP, MTRFR, NUAK1, TINCR, TGM1, TASP1, CACNB3, ZFTA, ELAVL3, PLPPR3, CRABP1, CDKL5, ABCC8, PKD1, MCHR1, PAK1, ACE, PDPK1, DNASE1L1, CIBAR1, SMPD3, PARN, ANKEF1
Column: elife-70779-fig8-data2.xlsx-Raw_enrichment_results-Unnamed_386
Caption: of the adjusted p-value of each term. See also Figure 8—source data 1 and **Figure 8—source data 2**  Enrichment results of the genes in the consensus module (colored ‘turquoise’)

Genes (337): YARS2, ARHGDIG, SGSM1, TBC1D30, ADGRA1, PABPC1L2A, TMEM245, SNAPC2, KCNA4, NUDT21, GDAP1L1, TM6SF2, SPNS2, SLC35G1, HYOU1, SYT15B, STMN3, GPHN, AQP11, DOK4, DOP1B, RRP7A, ZNF778, FBXL16, RCVRN, PVALEF, LRFN5, CSRNP2, CENPP, ZNF235, DNAAF2, POLR3B, PHLDA2, AZU1, ZCCHC18, ZNF528, PGP, SLC9A5, CFAP61, ZFP28, OR13J1, EFNB3, GSS, SENP8, ASTN2, PNMA6F, IER2, SHOC2, L3MBTL2, SREBF2, INHBE, SYNDIG1, KCNC2, ZC3H7B, HACD3, G6PD, PDHA1, NOP9, KHDRBS3, ITGA3, RASD2, BBC3, ARIH1, DCUN1D2, ZNF875, NARS2, GNAL, RAB39B, SULT1A1, PIP4P1, RPA1, PSMD11, FRY, RDH12, WSB2, MCOLN1, FZR1, NOMO3, ALKBH8, SLC35A2, POLE, CYP26A1, PDXK, DIAPH2, SLC29A2, KPNB1, PRR36, SIN3B, PDP1, RAB3A, KIF11, PTF1A, RAD23B, UBR7, TLNRD1, SRRM4, HSD11B1L, CHRNA4, EPB41L3, PNPLA7, SBNO1, GPR179, RAPGEF1, ADAMTS10, GGT7, IQSEC3, NDFIP2, KCNH6, TUBGCP2, ASXL3, IRF2BPL, HUNK, PRDM11, HAUS2, TOX4, PTRH2, CRK, RAD51D, FBXL19, RBFA, RADX, TBC1D8B, LRRK2, TSC22D3, KRT17, RNF113A, CNTNAP1, FLYWCH1, NPIPA2, TIMM22, NONO, PANK1, ADGRL1, SEPTIN5, NR4A3, ZDHHC5, SYCE1, PCDH20, ZNF574, HDHD2, LIG3, MYBBP1A, C17orf100, RNF157, TANGO2, ACTR5, RHOV, KLK7, WDR4, GDI1, ATP7B, NMT1, ENO2, GRIN1, HPS4, NBR1, ZNF630, ZNF839, PPP1CA, GLB1L2, VPS18, KIF23, ARMCX2, PWWP3B, SLC2A6, BCL11B, TMEM191C, MAMDC2, RTL8C, NIPA2, METTL22, RAB2B, MLLT1, PGBD4, PEAK1, PNMA1, LIN7B, PYGB, GNAS, CDK16, TTC8, ABRAXAS2, CX3CL1, ESRRB, HTR2C, ZSCAN18, ISM1, ZXDB, EPS8L2, PRDM4, RIMBP2, GCHFR, ZNF653, NPTN, FLOT2, UNKL, GATD1, N4BP1, LMO1, PGM2L1, OSBP2, ZPR1, CHRNA5, PTHLH, PLEKHA5, FAM90A1, DDX25, CIAPIN1, CANT1, ULK3, GEMIN4, TMEM255A, L3MBTL1, FDXACB1, RORA, FRAT1, NOL4, BRMS1L, SULF2, CSNK1G2, SHANK1, CDYL2, TRHDE, RAB15, ERCC6, GJD2, NUDT4, PPP1R16B, SLC7A8, CCKBR, ASS1, SPINDOC, DHRS11, DOC2B, BEX1, MYO5A, ZFYVE1, CASKIN1, GRK2, LYPD5, YPEL1, PLXDC1, HSD17B12, ITFG2, PGK1, ADAMTS8, MACROD2, DUSP3, SEC23B, PDE2A, RRP1B, ANO5, PPP1R3E, HCCS, CCDC47, CA10, FKBP11, SS18L1, GRIA4, MAP2K1, UNC13C, AKAP1, QTGAL, RHBDL3, CACNA1G, ADAMTS5, SCN4A, KREMEN1, TESMIN, ASB16, RABL6, SLC39A6, SUGT1, AKAP8, SLC37A4, DYM, CALM1, PDHX, RND1, SHD, WDR37, KCNC1, SYNGR4, AKR1E2, FSCN2, SCRT2, THAP11, CRTAC1, HDAC5, SLC35F2, ENTREP2, EIF2AK4, KIRREL2, MICU1, FBXO31, SUGP2, BRI3BP, SPAG4, GDPD1, ARHGEF17, LTK, ZFP90, TOMM5, SNX32, NIN, CBX6, VPS35, YBX2, RSL1D1, SLITRK4, MYZAP, PABIR2, GDPGP1, DDA1, CHAC1, NF2, KRTAP5-9, RILP, MYCBP2, POLR2A, ZNF287, INTS6, MED9, ZFR2, DDX55, ACY3, PPP4R4, TIAM1, GNB1L, APP, KBTBD4, FKRP, RAB3D, STK35, MORN4, PRICKLE1, CHRNA7
Column: elife-70779-fig8-data2.xlsx-Raw_enrichment_results-Unnamed_387
Caption: of the adjusted p-value of each term. See also Figure 8—source data 1 and **Figure 8—source data 2**  Enrichment results of the genes in the consensus module (colored ‘turquoise’)

Paper: PMC9005191 (part 42 of 167)
